Paper: PMC4715655
Source: Rummagene, which extracts columns of genes from supplementary tables. Genes are given as human symbols even where the study used another organism, and not in the table's order.

Column: v1.xml-Table_1-p-value
Genes (13): LY86 NYAP2 TRIO GLRX3 NOVA1 DYSF CNTN4 DUSP26 CSMD1 FGF10 RASA3 LDLRAD4 COL19A1

Column: v1.xml-Table_2-Gene
Genes (10): SPTLC1 CNTN4 COMMD10 CSGALNACT1 TFAP4 GALNT13 BANK1 USP10 JARID2 RGS7

Column: v1.xml-Table_3-Gene
Genes (8): GRM3 CST9L ENPP6 PRKG1 TPH2 ACCS MAD1L1 VAT1L
